Paper: PMC6224081 (part 1 of 5)
Source: Rummagene, which extracts columns of genes from supplementary tables. Genes are given as human symbols even where the study used another organism, and not in the table's order.

Column: pone.0206811.s005.xlsx-Common_3D_UP_KEGG-Unnamed_2
Caption: Software 3.1 (Santa Clara) using the default settings. Raw data (S1, S2, S3 and **S4**)  Result analysis of all data.(XLSX)  Click here for additional data file
Genes (874): BPGM, PIAS2, SMAD1, ADO, CRNKL1, TGDS, MAPK1, CACYBP, PTEN, ITGAV, DPYD, AP4S1, ATF6, DCLRE1C, LIPT1, UGGT2, BDKRB1, AGL, PAIP1, IL6ST, ZCCHC7, ATP6V0A2, CSTF3, MAP3K2, RAB22A, TAB3, IL1R1, B3GNT2, SYNJ1, SOS1, ATG5, IDE, XPO1, EPHA4, B3GALNT1, VPS45, GNAI3, ATF2, SKIC3, GNAQ, LMAN1, PDE7A, ADPRM, GTF2E1, MNAT1, GTF2H3, PSME4, CCNG2, FGF2, MSH3, SMC3, AFG2A, CCNH, DTX3L, EIF2AK2, FUT4, AGA, GNG2, GFPT1, SETDB2, PLRG1, ATP5PB, IQGAP1, ATM, NUP54, SESN3, XRN2, NCBP2, COL3A1, TRA2A, GRIA3, COL5A2, SPIRE1, CAB39L, PAFAH1B2, MSMO1, CDK7, CEPT1, RUNX1T1, MPHOSPH10, CMPK1, NDUFS4, RBM25, UBE3A, DNAJC6, UBE2H, ERO1A, WDR43, BIRC6, IRAK3, DNAJA1, ULK2, DOCK1, PNN, SEC24A, C1GALT1, PIGN, GCLM, RASA1, AMY1B, UPF3B, REV3L, MAPK8, EXTL2, AP1S2, ADAM17, ITGB8, PDGFD, TGS1, PDCD6IP, SMN2, LSM5, AGPAT4, SENP2, GNPDA2, GTF2A2, UBE2D3, WASF3, TRA2B, VAMP4, TANK, EIF4G2, SETD2, UBE2N, EIF2S3, DCP2, PSMA1, RALA, NFAT5, NANP, TJP1, ATP5F1C, STX7, SSR3, XIAP, UBE2J1, DIAPH2, SRSF3, SF3B1, FZD6, RDX, SLU7, GHR, CPSF2, JAK1, STX17, FPGT, SAP18, UBE2K, ASAP2, ORC4, ITGA1, INPP4B, GART, IMPA1, CFL2, TAOK1, SNRPD1, TCERG1, HERC1, CDC27, OCLN, RFK, MRE11, CREB1, HMGCR, PPM1B, GTF2H5, WNT5A, SLC33A1, MAT2B, PHAX, TLR4, IPMK, EFNB2, CDC23, NRP1, LDHB, PTPN11, GTPBP4, UBA6, SGPP1, MDN1, PRPF38A, DUSP6, CHEK1, ASAH1, SAR1B, BDNF, ATP6V1C1, ORC3, EIF5, PIGK, SNW1, HSPH1, CD44, NDUFA5, LYPLA1, IFNE, SSX2IP, IL1B, CHSY1, TNC, AMD1, RCOR1, CHUK, PALS1, ACP1, MAN1A1, PPP3CA, GNL2, TBL1XR1, CDKN2B, HBS1L, AP3M1, ACADM, PAK2, LAMTOR3, APAF1, CAV2, NTN4, SLK, PRKG1, ME1, PIGW, MME, MDM2, ASAP1, NUP98, PPP2R1B, SEL1L, PRPF40A, HMGCS1, PPP2CA, POLR3F, SEC62, ABI2, DGKE, CREB3L2, DHX36, HGF, BCL10, MAN1A2, ERLEC1, MDM4, PDK1, EIF3J, HIF1A, STAG2, UTP14C, SGMS1, VPS37A, DDX42, UTP15, PANK1, SMAD4, PPARA, HDAC2, BMS1, SRSF1, B3GNT5, DNAJC3, BAG2, GTF2H1, NGLY1, ENPP1, PRICKLE2, POMP, MAP4K3, SUV39H2, BIRC2, CNOT1, NUP153, CCNG1, PNPT1, MINPP1, CWC15, RPS6KA3, ATR, PDE1A, MALT1, UPF2, BDH2, GALNT7, RAP1B, MTR, PPP2R3C, ACAT1, SNRPB2, PSMA2, CD164, LAMA4, EIF2S1, IDH3A, ORC2, SIN3A, CLTC, CTSO, INHBA, SH3GLB1, SDC2, ACADSB, RBM8A, AKT3, CASK, GPAM, MAN2A1, POLR2B, HNRNPA3, NCKAP1, DCTN6, THOC2, KDSR, DNAJC10, SDHA, RBM17, ALG13, HSP90B1, DDX46, ERCC8, PLOD2, SEMA3C, CUL5, UBR5, BCAS2, KAT2B, PRKACB, EIF2AK3, ETNK1, MPDZ, SOCS4, STRAP, NXT2, NUMB, ERCC6, PANK2, NRAS, PSMD1, LIG4, KRAS, RBPJ, EPS15, CYCS, NUDT5, SMURF2, PRKAB2, SUGT1, PRPS2, NUP107, PGAP1, ROCK1, FBXW7, SNAI2, RCHY1, SYF2, DHFR, VTA1, GPD2, SOS2, IL13RA1, RAB11FIP2, EDEM1, NEDD4, CDC7, MTREX, SEC24B, UBQLN1, FBXO5, PIGA, CYLD, SEC63, CLN5, FANCL, PTS, GGPS1, ACSL3, PSMA5, MAP3K13, CDC14B, PPP1R12A, TUSC3, GTF2H2, GRK3, EIF3A, MET, ENTPD4, SOCS5, XRCC5, SEMA5A, JAK2, PRKAA1, UGDH, WASL, TRAF6, UBE2B, TNFAIP3, HERC4, RAB11A, EPRS1, RANBP2, SELENOI, DAAM1, NT5E, NUP58, PSMD6, RPS6KB1, WDR75, HSPA9, EIF4E, PDHX, CCL20, U2SURP, FZD1, IDS, DLG1, CASP3, APIP, ANAPC13, PPP1CC, MAP3K5, PPP2R3A, MID1, ITGA2, NAE1, ENAH, ORC5, CANX, CAMK2D, DYNC2H1, AGPS, HNRNPA1, STON1, MARCKS, MYO10, BET1, ELK4, KMT5B, PIKFYVE, HSPD1, MAP3K1, PON2, PCNA, VTI1B, ATP5MG, GAB1, CHMP5, WDR36, ELOC, IDI1, ANAPC4, HSD17B12, LSM1, NUP35, KIDINS220, SPTLC2, PMAIP1, TBPL1, CSNK1A1, BUB3, APPL1, CSTF2T, E2F3, PLAA, LAMP2, PLA2G4A, GK, HIBCH, CUL4B, NOP58, SCP2, SIKE1, HSP90AA1, CTSC, CACNA2D1, TAF5L, APC, SF3B6, ADSS2, SCARB2, ACER3, CDC5L, SNRPE, PRKDC, IDI2, PIK3CB, RAPGEF2, DPM1, GNPTAB, ACVR2A, UTP18, PDE8A, B4GALT6, CDC26, MTAP, ENTPD5, SNRPA1, PPP2R5A, GOSR1, GTF2B, KCNMA1, TAF9, VAMP7, CSGALNACT2, PGM2, BCAT1, NUP133, LCLAT1, GBE1, STT3B, BMPR2, FOXO3, ERCC4, VAPA, PPP2R2A, TPR, SYNJ2, PI4K2B, PAFAH1B1, ACAP2, SRSF10, YWHAZ, REST, NECTIN3, PAPOLG, AADAT, EREG, CUL4A, EPB41L2, PPAT, HNRNPU, CNOT7, RAD50, RIOK1, RPE, EIF3E, TRNT1, TAF9B, POLG2, EDNRA, FRS2, SPRED1, MAML2, DHX15, PHKB, TRAM1, FMN2, EPB41L3, CUL2, SUMO1, P4HA1, LEPR, CNOT6L, NFE2L2, CDC40, ALG9, ATP6V1D, THOC7, ITGA4, PIGX, TJP2, TAOK3, PPM1D, SMAD5, RRM2B, ITPR1, BMPR1B, ACSL4, XRN1, GSK3B, PSMC6, ASH1L, PIK3R1, DDX20, UGCG, USP8, CPSF6, NME7, AFDN, VPS36, NCBP1, GNPNAT1, SMG1, CNOT2, DDX5, PSMA3, EXT1, COX7B, ETF1, CALD1, TRAF5, GSPT1, TAF5, CHMP2B, EGLN1, NLK, SRSF6, EIF3H, PABPC1L, CAV1, CCDC6, KYNU, EEA1, CREB5, ITCH, VPS4B, GNAI1, SRGAP1, AZI2, WWP1, TSLP, PTK2, PSMD12, RNGTT, PIGM, HPRT1, PAN3, UBE2W, GALNT12, CUL3, PAPOLA, CD47, STX16, GTF2A1, MMUT, MAD2L1, YES1, TAF2, COL1A2, HEATR1, ARG2, MITF, MAP3K7, ZFYVE16, AQR, BMPR1A, GALNT5, RASA2, SRP54, SRP19, COX11, SETD7, LPGAT1, ROBO1, PGM3, IDH1, ATP6V1G1, ARHGEF6, SLC12A2, PPP2R5C, SRSF8, SEH1L, DBF4, PPP2R5E, CD2AP, PRKCI, MAP2K4, PDE4D, STAM2, PPP3R1, ROCK2, TIAM2, LAMB1, RICTOR, CAB39, CNOT6, ITPR2, MBTPS2, PCF11, IFNGR1, DYNC1I2, UBE2Q2, RAB5A, TNFSF11, ZMAT3, GLCE, AUH, IFNAR1, DBT, NDUFS1, KITLG, PLCB1, EDNRB, TGFBR1, NDUFB3, DNM1L, RBL2, ADAM10, IFT57, UBE4A, SUCLG2, EIF4G3, CPOX, PLA2G12A, RAD23B, ARHGAP5, RHOQ, ARF6, YOD1, TAB2, ATG12, CYP2R1, TRIM37, PIK3C2A, CMAS, RRAS2, INPP4A, PSMD14, DYNC1LI1, ANAPC5, UBE2E1, POLR2K, NNT, RIGI, TRIP12, MAP4K4, DYNC1LI2, GCLC, DIS3, NSD3, UBA3, SNAP23, RAN, CALM3, PDGFRA, XPA, NUP50, SRSF7, HSPA4L, FCF1, UQCRC2, SMAD2, ERCC5, MSH2, SPCS3, DCTN4, RIOK2, PSMA4, PARVA, SEMA3A, UBQLN2, ABL2, NMD3, SSR1, CTBP2, NAA38, PPM1A, CRLS1, FER, SRP9, EIF2S2, CIRSR, STK3, CRK, LPAR1, LRP6, PANK3, TAF1, UGP2, EIF5B, GEMIN2, GNB4, RUNX1, STAT1, GJA1, SPTLC1, FAS, THOC1, CBL, PTGS2, DCN, DDX6, IL1RAP, FUT8, DDX3X, PPP1CB, STAG1, OSMR, XPOT, ERO1B, SRSF4, CUL1, TFAM, IRS1, DLD, PIAS1, CFLAR, CXCL8, RABEP1, MGAT2, ARHGEF12, NUDT21, UPF3A, WDR3, CSAD, TBK1, SUCLA2, NCK1, GNAS, CDK6, KLHL9, EGFR, PSD3, RAP1A, STX6, SRP72, RIPK2, MSH6, SEPHS1, ITGB1, UAP1, CDO1, RNMT, GLS, OXCT1, PPID, MAP3K20, OAT, SMAD9, ATXN3, NF1, GNG12, LIFR, MTHFD2L, JUN, DYNC2LI1, PIK3C3, GNG10, PRPF18, RFC1, CBLB, RPP40, AP4E1, EIF3F, UBA2, SGMS2, MSI2, HSD17B4, NSD1, PIK3CA, C1D, C1GALT1C1, TFRC, UBE2D1, STK4, EDEM3, AP3B1, ERBIN, GALNT1, CARD8, FN1, LPCAT2, RBMXL1, DLAT, SDHD, RAD21, DCK, PSMC2, TGFB2, PRKAR1A, RB1, TAF13, GNA13, PDSS1, AP1G1, ALG10B, NAT1, SEC24D, PAICS, PDE7B, PRPF38B, SEMA6D, SEC23A, ATP6V1A, MFSD8

Column: pone.0206811.s005.xlsx-Common_3D_UP_KEGG-Unnamed_5
Caption: Software 3.1 (Santa Clara) using the default settings. Raw data (S1, S2, S3 and **S4**)  Result analysis of all data.(XLSX)  Click here for additional data file
Genes (870): CTSO, OCLN, HEATR1, ARF6, GRIA3, RASA2, UBE2K, KCNMA1, ITGA2, IMPA1, RBMXL1, NAT1, CUL3, PANK1, PDCD6IP, CHSY1, DDX42, GLCE, SLC12A2, TGFB2, PSMD12, EIF2S3, CAV1, AP4S1, LYPLA1, ADAM17, VAMP7, CPOX, HBS1L, TRA2A, IQGAP1, PRKAR1A, EIF5B, MAML2, ANAPC5, SRP72, MAP3K13, EIF3E, RAPGEF2, PPP1CC, ITGAV, NDUFA5, UBQLN1, GTF2H3, IL6ST, GALNT1, KRAS, AADAT, CUL4A, MRE11, HMGCR, CHUK, GNG12, TAOK3, SEC62, RIGI, EPS15, EPHA4, ARHGEF6, PIGM, CXCL8, UTP15, DIS3, TCERG1, CUL4B, ATP5F1C, FUT4, HNRNPA1, ACER3, AMY1B, TRAF5, CCL20, PRPF18, APAF1, ARHGEF12, MDN1, GSPT1, CCDC6, SMAD9, PTEN, NFE2L2, CTBP2, MYO10, MSI2, SEMA5A, STK3, MAP2K4, PLA2G4A, JUN, PPP2R5A, GNAS, CASK, MNAT1, TJP2, CD44, PPM1A, ADSS2, ASH1L, PDHX, PRKACB, WASL, RIOK1, PDGFD, PARVA, CMAS, IDH1, PAPOLA, B3GNT5, ACADM, LSM8, GNPNAT1, GFPT1, ORC3, PHAX, ACSL3, PDE7B, NCKAP1, EPRS1, BCAT1, TRA2B, HPRT1, PAK2, GNPTAB, BET1, HSP90AA1, PIK3R1, E2F3, LPGAT1, NRAS, BDH2, PPP2CA, CDC5L, SEC23A, ATP6V1C1, MPHOSPH10, RAD21, CDC40, GART, ASAP1, FCF1, PNN, CAB39L, ANAPC4, XPO1, UTP14C, RAN, THOC7, ITPR1, HSPD1, NCBP2, AP1S2, MPDZ, AP4E1, PSMD14, ATG5, SEC24D, DCTN6, EIF5, U2SURP, NUDT21, AUH, ELK4, ORC2, PAPOLG, TAF5, CD47, AFG2A, EIF3J, MAP3K7, PSD3, TJP1, EIF3H, GTF2H1, CREB3L2, INHBA, GCLC, UPF3A, PAN3, FBXO5, CMPK1, PCF11, COX11, PSMA5, XRN2, SYNJ1, PRKDC, TRAM1, PRPF38A, PTS, ERLEC1, HGF, RICTOR, MALT1, EEA1, ETNK1, HMGCS1, RHOQ, ARHGAP5, TNFSF11, EIF2AK3, UBA3, BPGM, ATF2, OAT, IL1RAP, FMN2, FPGT, IL1B, ENTPD5, GHR, XRCC5, PABPC1L, CAB39, MAP3K5, GNA13, TRIP12, ERCC5, SELENOI, PRKCI, HSD17B4, ATR, SUGT1, ARG2, EDNRA, UGGT2, SLC33A1, ERCC8, B4GALT6, OSMR, GLS, UBE2J1, SEC24B, DCN, SUCLA2, INPP4A, CACNA2D1, STX16, ADPRM, APIP, EIF3F, EREG, SDC2, CLTC, MAP4K3, PLAA, VPS45, MME, EGLN1, POLR3F, DBF4, MINPP1, DIAPH2, SRSF7, VPS37A, IDE, ROCK1, CDO1, CLN5, APPL1, PRICKLE2, P4HA1, GALNT12, STAG2, POLR2B, SNRPD1, NCBP1, AMD1, SETD7, PDE7A, CDK6, ACP1, PDE4D, CSGALNACT2, NF1, CYCS, RABEP1, PDK1, SEMA3A, ASAH1, CACYBP, EIF4E, NUP98, PNPT1, DHX15, DNAJC6, CCNG1, MTAP, SEC63, PPM1B, GPAT3, SMURF2, ABI2, SESN3, PPP2R5E, ERO1A, HIF1A, ORC4, CNOT7, ITCH, UGDH, PAIP1, SRSF10, SUMO1, AFDN, CIRSR, VPS4B, WDR75, DNM1L, IFNGR1, STK4, XPOT, XIAP, RBL2, CAV2, ENTPD4, PIAS2, SRP54, SUCLG2, PCNA, C1D, RDX, EDEM3, SEC24A, PPP2R1B, CHMP2B, PSMC2, UBA6, MAN2A1, CALD1, THOC2, PRKAA1, PLOD2, RPS6KA3, CSNK1A1, LMAN1, ERO1B, MTHFD2L, CRK, EDEM1, AP3M1, PPM1D, AGL, NGLY1, NEDD4, UBE2H, RRAS2, ACVR2A, IL13RA1, LAMB1, WDR43, PIGX, POMP, HNRNPA3, NMD3, EPB41L2, PPP3CA, MET, B3GALNT1, GTF2A1, GCLM, SYF2, UBE2B, UAP1, MFSD8, ITPR2, IDH3A, NUP153, GTPBP4, NRP1, FOXO3, GTF2E1, SIN3A, GNPDA2, GGPS1, PSMA3, ABL2, ATP6V1D, CRLS1, AGPS, NECTIN3, BCAS2, DDX20, RB1, POLG2, DCK, EIF2S1, LPAR1, FBXW7, CREB5, CNOT1, BAG2, PRKG1, NDUFS1, SSX2IP, BMS1, RBM17, RBPJ, PPP2R3A, SMG1, HERC1, TAF13, NUP58, NME7, MDM2, POLR2K, PTPN11, TANK, TAF9B, DHFR, TBPL1, WNT5A, NUP50, DOCK1, NUP133, CNOT6, SOS2, SMAD2, NDUFS4, PIK3CA, BUB3, ATP6V1G1, NSD3, CHEK1, DGKE, NFAT5, COL1A2, SGMS2, MAP3K2, CREB1, SETDB2, SUV39H2, LSM5, SRSF6, GNL2, FER, MSH3, RNMT, SPTLC1, DYNC2H1, CDC27, GOSR1, TBL1XR1, SH3GLB1, DYNC1LI1, VTA1, GTF2H2, STX6, PGM2, CANX, AQR, BIRC2, FGF2, TRNT1, RFK, PIK3C3, CALM3, GK, NXT2, CSTF3, ACSL4, SOS1, SOCS5, KDSR, PPID, ZFYVE16, PIGN, SRGAP1, SDHA, FANCL, NOP58, DHX36, SMAD5, NUP107, UBE4A, ITGB8, HSP90B1, MARCHF6, LAMP2, GNAQ, MAT2B, UTP18, VAPA, MBTPS2, SIKE1, WDR36, HSD17B12, GPD2, IFNE, DNAJC10, BMPR1B, PIAS1, GNG2, SSR1, EXT1, RIOK2, ERBIN, ATF6, DUSP6, RPS6KB1, LEPR, UBE3A, UBE2W, DAAM1, NUP35, ROBO1, ERCC6, CNOT6L, APC, UPF2, VTI1B, TAB3, DYNC1LI2, PPP2R2A, SNW1, ITGA1, RUNX1T1, CFLAR, IDS, C1GALT1C1, SENP2, CBLB, ITGA4, RAP1B, DNAJA1, ALG10B, KMT5B, PMAIP1, BDNF, GALNT7, AP3B1, ME1, SPCS3, XRN1, MTR, STT3B, DDX6, NANP, DDX3X, TRIM37, CRNKL1, GSK3B, FZD1, SNRPE, PALS1, DYNC1I2, SCARB2, UQCRC2, THOC1, CASP3, DYNC2LI1, LPCAT2, LAMTOR3, CARD8, GRK3, IRS1, PPP1CB, PANK3, AGPAT4, TNC, SAP18, CD164, NAE1, YWHAZ, EIF2AK2, PTGS2, KITLG, PI4K2B, PPP3R1, LIG4, PON2, NUP54, SNRPA1, PPP2R5C, CHMP5, PPAT, ATG12, EPB41L3, REST, SLU7, TAF1, MSH2, PSMD1, CYP2R1, PSMC6, RAB11FIP2, MTREX, USP8, CFL2, PLCB1, TAF2, MAPK8, UBR5, ATM, DDX5, PTK2, CSAD, GTF2A2, RAD23B, TAOK1, MAP3K1, STAG1, PDE1A, ASAP2, LCLAT1, NCK1, RNGTT, GNAI3, ENPP1, ZCCHC7, TFRC, RBM25, NTN4, JAK2, SNAI2, RASA1, VAMP4, OXCT1, ATP6V1A, ENAH, COX7B, SEPHS1, SMAD4, IFT57, SPTLC2, UBE2Q2, PIGA, EIF4G3, NT5E, TAB2, PANK2, WASF3, MAP3K20, RALA, LDHB, CPSF2, BMPR1A, MSH6, SEMA3C, SETD2, PPP1R12A, RCOR1, TGFBR1, DLD, TSLP, TPR, PIKFYVE, ATXN3, SNRPB2, EDNRB, EXTL2, PIK3CB, C1GALT1, PDE8A, CTSC, HSPA9, SRSF4, SMN2, HSPA4L, HIBCH, PIK3C2A, MSMO1, IPMK, SRP19, CDC23, PRPF40A, MGAT2, AZI2, FAS, DNAJC3, BCL10, UGCG, DDX46, MAN1A2, DCP2, STAT1, STON1, LRP6, TUSC3, UBE2E1, BDKRB1, NSD1, MAP4K4, SOCS4, SRSF3, SEMA6D, CD2AP, NLK, PLA2G12A, RPP40, EIF4G2, IFNAR1, FUT8, ADO, HDAC2, JAK1, SEL1L, MAPK1, GNAI1, EFL1, VPS36, PDSS1, EIF2S2, SMC3, RFC1, CPSF6, KAT2B, LIPT1, RCHY1, RANBP2, MDM4, CSTF2T, PPARA, PGAP1, PAFAH1B1, ELOC, DLG1, MAD2L1, LAMA4, CUL2, RAD50, INPP4B, GBE1, ACADSB, IRAK3, CEPT1, PIGK, CCNG2, RAP1A, TAF5L, RRM2B, SRP9, XPA, UGP2, UBE2D3, NNT, CBL, CUL5, REV3L, SPRED1, ACAP2, AKT3, CDKN2B, STX7, DPYD, SEH1L, KLHL9, MAN1A1, CUL1, PGM3, GAB1, PAFAH1B2, ATP6V0A2, CDC26, AK6, GALNT5, CYLD, TNFAIP3, ATP5MG, AP1G1, HNRNPU, TBK1, NUMB, SGMS1, ATP5PB, ALG13, COL5A2, WDR3, STAM2, ERCC4, FRS2, BIRC6, DLAT, NDUFB3, MID1, DBT, KYNU, GEMIN2, PPP2R3C, ZMAT3, ROCK2, TGDS, FZD6, LIFR, IDI2, HERC4, TRAF6, COL3A1, SCP2, SMAD1, UBA2, CNOT2, CDK7, GTF2B, SYNJ2, RIPK2, IL1R1, TLR4, RAB11A, STX17, UBQLN2, GNG10, SF3B6, WWP1, DPM1, PHKB, YES1, ALG9, RPE, TIAM2, SLK, ORC5, SRSF1, PSMD6, EFNB2, SEM1, YOD1, ACAT1, TFAM, ITGB1, KIDINS220, IDI1, SAR1B, PRPF38B, UBE2D1, ADAM10, PRKAB2, ULK2, NUDT5, B3GNT2, TGS1, PLRG1, SDHD, RAB22A, FN1, PRPS2, AGA, SF3B1, EGFR, RAB5A, SGPP1, CAMK2D, PSMA4, SSR3, DCTN4, PAICS, DTX3L, LSM1, CDC14B, UPF3B, HSPH1, ETF1, BMPR2, GJA1, PSME4, MMUT, CCNH, SNAP23, CDC7, PDGFRA, EIF3A, UBE2N, DCLRE1C, MITF, SPIRE1, GNB4, RUNX1, ANAPC13, SKIC3, GPAM, STRAP

Column: pone.0206811.s005.xlsx-Common_3D_KEGG-Unnamed_2
Caption: Software 3.1 (Santa Clara) using the default settings. Raw data (S1, S2, S3 and **S4**)  Result analysis of all data.(XLSX)  Click here for additional data file
Genes (539): CST3, NME3, REXO1, STAT5A, TRAF2, HPD, MAPK12, GPAA1, SLC7A8, EHD2, DYNLL2, ALAS1, ZYX, FUT5, FPGS, SMPD1, SCARB1, SNU13, FADD, HTRA2, CD1D, LAMB2, LRP5, KCNQ1, THBS1, SLIT3, HSD17B1, NECTIN2, GLUL, ABCA7, CXCL16, ABCA3, ARHGEF4, PIN1, WNT5B, UBA7, NEIL2, EPB41L1, EFNA4, MYL9, EXOC3, ARSB, ENTPD6, GGA2, MAD1L1, B3GAT3, SMPD2, GNPTG, B4GALT1, UBXN6, PEX19, COL11A1, SEMA4C, GMPPB, EPHB4, IMPA2, CAMK2D, IL15RA, IVD, MAOB, B3GALT4, STX5, POLL, ECI1, SGSH, SDHC, PIGQ, POLR1H, CUL7, GCDH, NDUFS7, CTSA, USE1, LSS, C2, DDB2, PDXK, MMP14, ALPG, ACADS, HMGCL, PIK3CD, CHST12, B3GALT6, GOSR2, PIAS4, CDKN1C, STING1, TSC2, CLDN23, FOSL1, SHISA5, PIGV, ECH1, RXRA, CAPN1, GSTM4, CCL5, GCAT, LTBR, ASS1, GSTM2, C1R, EHMT2, PML, PEMT, TPM1, NPC1, HADH, PPP2R1A, PPP1R14A, MAPK11, FGFR4, AP4M1, PRKCSH, VPS37C, CNTNAP1, CKMT2, VPS4A, DPM3, UAP1L1, CCL3L3, MTHFD1L, PTDSS2, EXOC7, HSPA1B, MVD, ADA, CYP27A1, AGPAT3, CLN3, MRC2, SEMA3F, FLAD1, MAN1B1, DUSP9, MAPKAPK3, PEX10, SLC8A1, SHC2, DNASE2, MUTYH, RUNX1, CORO1A, SEMA4F, ADSS1, PLAT, PTGER3, ALDH1B1, PRB1, UBE2L3, MAN2B1, LDLR, ALDH4A1, GRK1, IDH3G, C3, MAN2B2, RILP, CTSD, ECSIT, PMM1, TK2, LEP, UQCRC1, NRXN2, PTGDS, APEX2, COL6A2, GYPC, UBE3B, ACP5, FPR1, DOLK, ARHGDIA, BET1L, ST3GAL4, ACACB, UBE2QL1, DOLPP1, CCL13, AGPAT2, CACNA1C, ATP2A2, SHC1, APH1A, MAPKAPK2, CSNK2A2, CDK4, SMUG1, GAA, B4GALT7, ST3GAL2, VAMP5, HLA-A, DNAJB12, RASSF1, VAMP2, MYH14, WASF2, PXMP2, GPAT2, RPP25, ELK1, PRPH2, FASN, ADCY9, RASGRP2, CAMK2G, ABCA2, F10, LRP1, GCNT3, ARSG, PARP3, GMPPA, SERPING1, GGT7, TYMP, DBH, PREB, NDST2, GM2A, SYMPK, HLA-DPA1, CD2, GLB1, PSME1, JAK3, POLD2, ITGB5, KYAT1, CKB, RFXANK, PYCR2, EPOR, CD40, CPEB1, PIGT, PRCP, HSPA1L, DNAJC5, NNMT, LBP, PLXNB1, GRHPR, KEAP1, UBE2J2, POLR3C, TAF4, NAGLU, APBB1, IL10RB, RALGDS, BACE2, SQSTM1, IL11RA, BAD, MECR, FES, PAOX, PTPRF, PEX6, PXMP4, PRH2, NDUFS8, KCNE3, GMPR, STAT5B, NCKAP1L, MBOAT7, ITGA3, EPHB3, ARRB1, CTSF, RAB3D, HS6ST1, DECR2, ATP5F1D, DNM2, P2RX4, POP7, TKFC, BCL2L1, ITGA7, RAB11FIP3, HLA-F, FAH, FZD2, PRKACA, CDK6, TJP3, NLRX1, H6PD, CTSK, CPT1B, IRAG1, DHRS3, EDA, CDC34, DNAJB2, ACO2, PEX16, IGF1, ERBB2, ULK2, AHCY, THTPA, HLA-G, ADCY7, SDC3, CCL11, CRAT, NCSTN, LIPE, SDC1, GSTM1, DAAM2, CHMP6, CYB5R1, PPOX, LPCAT3, TBXAS1, SLC27A4, MAP2K5, ARSA, PSEN2, CYP11A1, CRYL1, SLC27A1, ITPK1, OGDH, PTPRN, CFLAR, CD82, TNNC1, ARFGAP2, HYAL2, ENTPD3, ABLIM2, FLOT2, MAP3K12, RAB5C, NEU1, TOLLIP, SFN, F11R, SCD5, TNXB, PTGER1, WFS1, ATP6V1B2, CEBPA, CREB3L4, RFNG, PEX14, ALDH3B1, SEMA3B, EDNRB, SSH3, CLTCL1, DCTN2, STAT3, NUDT2, XYLT2, MASP1, HAGH, RNF41, C1S, FLNA, LAMC3, TBXA2R, PLA2G4B, IL4I1, IDUA, RGS3, APOC3, TM7SF2, NDUFV1, G6PD, DGAT1, DAPK2, SARDH, GUSB, AVPR1A, MGAT1, PF4V1, TBL3, TNFRSF1B, SMAD3, AKT2, HSD3B7, FCER2, GRK6, APRT, GAMT, CTNNBIP1, DGAT2, PTGIR, AP1M1, DCXR, SIRPA, SORT1, CHPF, GAL3ST1, PLOD1, NOTCH1, DUSP4, PTGES2, GALK1, SRC, DNAL4, BST1, NPR2, ISYNA1, COL18A1, NPLOC4, CD14, MAP2K3, ABCB6, CD74, ABCC3, ITGA11, POLR2I, BTD, SV2A, IMP4, NTHL1, CHST7, CYB5R2, SOCS1, A4GALT, GGT5, HYI, TCF7L1, SPTLC1, ST8SIA5, MAP3K6, HEXA, MGAT5B, NT5M, TKT, CCL8, CREB3L1, PANK4, RHOBTB2, IDH2, CANT1, PLOD3, CSF1, CCR1, XPNPEP2, PARVB, HLA-C, AXIN2, MOGS, PLA2G15, ENDOG, ME3, HLA-B, PINK1, DTYMK, NR4A1, RAD23A, FLOT1, ADCY3, HSD17B2, RRAS, PLA2G5, TPP1, GSTM5, STK11, NCOR2, DES, ATP2A3, FZR1, RHOD, LIPC, TP53, CCR10, B4GALT2, VPS28, DLG4, TXNRD2, PLPP2, GMPR2, MGAT4B, STX8, NFATC4, CSF2RA, GALT, POLE4, CHST6, ICAM3, AGPAT1, BCAR1, NTN1, ARNT2, HAGHL, TGM2, ASAP3, POMGNT1, ATF6B, UBE2I, NAGA, COL4A2, PIGO, SOCS3, BLVRA, ST3GAL3, FUT4, VEGFB, LDLRAP1, BNIP1, COASY, FGFR1, MLST8, B4GALT3, OS9, VAMP1, RXRB, SIRPG, FBXO6, NKD2, ANAPC2, OPLAH, SST, HLA-E, CDKN2C, TAP1, SKP2, BLVRB, CHST14, EARS2, RRP7A, MTHFR, MAP2K7, B3GNT7, PEX5

Column: pone.0206811.s005.xlsx-Common_3D_KEGG-Unnamed_5
Caption: Software 3.1 (Santa Clara) using the default settings. Raw data (S1, S2, S3 and **S4**)  Result analysis of all data.(XLSX)  Click here for additional data file
Genes (527): APOC3, MUTYH, SMPD2, GRK1, EXOC7, MRC2, PPP2R1A, CD82, NAGA, TP53, ULK2, MAP2K3, VEGFB, P2RX4, HS6ST1, PEX6, DUSP9, NDUFS7, FGFR4, LIPC, SARDH, GSTM4, NLRX1, DGAT1, DNAJC5, RFXANK, MYL9, LDLRAP1, CCR1, SOCS3, MAPKAPK2, BCL2L1, SFN, FZR1, AGPAT1, SIRPA, CREB3L1, SHISA5, EDA, B4GALT2, ARNT2, BET1L, GALK1, SV2A, TAF4, TBXAS1, SEMA4F, GRK6, STAT5B, CHST14, MAP3K6, GOSR2, MLST8, MAPK12, HSD3B7, RHOD, COL18A1, PSME1, PRPH2, NOTCH1, CYP11A1, TJP3, AXIN2, B4GALT1, PIN1, DGAT2, NKD2, CSF1, HSPA1B, CYP27A1, MGAT1, LSS, RPP25, ENDOG, CDK6, SHC2, POLD2, AHCY, FGFR1, UBE2L3, CXCL16, ABCA3, PTGDS, PEX14, MGAT5B, ACADS, VPS37C, RAB5C, ARHGDIA, PIGV, EARS2, SSH3, APRT, HSD17B1, LAMC3, PINK1, PRB1, SLC27A4, ITPK1, NPLOC4, ASAP3, GMPR2, PTDSS2, ENTPD3, CYB5R2, PXMP2, MGAT4B, IDUA, DAAM2, TBXA2R, POP7, CD14, CTSF, CEBPA, CHPF, CPT1B, BAD, SIRPG, BLVRB, ARHGEF4, C3, SDC1, IVD, CCL13, KCNQ1, DNASE2, FLOT2, FOSL1, NCOR2, EFNA4, ST8SIA5, GRHPR, PEX10, PPOX, TPM1, CTSA, EHMT2, CRAT, BTD, APH1A, PTGER3, SEMA3F, RGS3, CDK4, SGSH, CD2, PIK3CD, CUL7, ADSS1, AP4M1, LRP5, MAP2K7, TKFC, GUSB, GAMT, B4GALT7, UAP1L1, CDKN1C, PANK4, TSC2, PAOX, UBE2QL1, IRAG1, BST1, ST3GAL2, ADA, MOGS, C1S, DCTN2, CHST12, APEX2, EPB41L1, GPAA1, F10, PLA2G5, UBE2I, TNFRSF1B, PTGES2, RAD23A, ABCA2, B3GAT3, CCR10, ASS1, GCAT, HPD, VAMP5, SORT1, TK2, CCL11, DNAJB2, PIGO, B3GALT6, ADCY3, ATP2A2, HEXA, ALDH1B1, PEX19, DNM2, RUNX1, KCNE3, RILP, SKP2, CORO1A, CTSK, ATF6B, HLA-F, GSTM5, ATP5F1D, NT5M, SDHC, TNNC1, CREB3L4, EDNRB, HLA-DPA1, UBXN6, XYLT2, TCF7L1, FLOT1, MAPK11, MAD1L1, UBE2J2, NRXN2, RXRA, AVPR1A, ITGA3, PXMP4, DCXR, UBA7, AKT2, EPOR, SMAD3, JAK3, DLG4, FES, MYH14, VAMP1, WASF2, CHST6, NDUFV1, ACO2, GMPPB, NPR2, FCER2, ITGA7, LAMB2, COL4A2, GMPR, PLA2G15, BACE2, RHOBTB2, ECI1, ICAM3, DECR2, ME3, COL11A1, CTSD, RXRB, PML, PLXNB1, GYPC, PPP1R14A, DTYMK, PREB, FADD, HADH, SCD5, IL15RA, GNPTG, UQCRC1, TYMP, WNT5B, EXOC3, ARRB1, ALPG, RAB3D, HLA-A, DES, F11R, PMM1, MAP3K12, LIPE, NFATC4, ARSG, NNMT, ARSA, TBL3, REXO1, LRP1, B3GALT4, MAPKAPK3, RRAS, MTHFR, SDC3, HAGH, FPR1, CAMK2G, LTBR, BNIP1, IL4I1, POMGNT1, TGM2, TAP1, ISYNA1, OGDH, MAP2K5, CNTNAP1, CAMK2D, TKT, PLOD1, GCNT3, CANT1, DBH, COASY, FPGS, POLL, DOLPP1, HLA-B, CACNA1C, DOLK, TM7SF2, NECTIN2, NCKAP1L, STK11, CRYL1, SEMA4C, ECSIT, MBOAT7, PIGQ, ARSB, HYI, POLR1H, LEP, PARVB, OS9, HLA-C, MECR, GLUL, GSTM2, NAGLU, WFS1, SMPD1, AP1M1, POLR3C, ARFGAP2, ABCA7, POLE4, ENTPD6, PRCP, PDXK, CCL8, CLDN23, CSNK2A2, MAN2B1, FAH, G6PD, PEMT, FASN, SST, ALDH4A1, B4GALT3, RASSF1, ERBB2, AGPAT2, VPS4A, LBP, MVD, GLB1, PLOD3, BLVRA, HAGHL, PYCR2, HLA-E, HSD17B2, FLAD1, HTRA2, B3GNT7, ADCY9, SCARB1, CDC34, NME3, LPCAT3, ACP5, CAPN1, SNU13, PTPRF, GAL3ST1, NEU1, ANAPC2, NUDT2, GPAT2, SLC27A1, PSEN2, ITGA11, SQSTM1, RALGDS, MTHFD1L, PTPRN, NEIL2, MAN1B1, SPTLC1, FBXO6, C1R, RRP7A, DNAL4, MASP1, STAT5A, C2, PEX5, CYB5R1, BCAR1, MAN2B2, SLIT3, SLC7A8, ZYX, PLPP2, TPP1, CST3, VPS28, H6PD, SMUG1, NDST2, TRAF2, SHC1, PIGT, SERPING1, XPNPEP2, DNAJB12, HYAL2, FUT4, GM2A, USE1, HLA-G, DUSP4, ALAS1, PRH2, STAT3, EPHB4, NR4A1, EPHB3, HSPA1L, ABCB6, TNXB, APBB1, ATP6V1B2, THTPA, EHD2, IL11RA, ST3GAL4, NTN1, ABLIM2, SOCS1, ABCC3, PTGER1, UBE3B, HMGCL, STX5, FLNA, ST3GAL3, CDKN2C, ITGB5, MMP14, POLR2I, CD40, GCDH, KYAT1, GALT, PF4V1, DHRS3, TOLLIP, NCSTN, MAOB, CD74, CKB, SRC, RNF41, PARP3, IL10RB, LDLR, GSTM1, GGT7, STING1, ACACB, CKMT2, RASGRP2, ADCY7, ATP2A3, SYMPK, IMPA2, IMP4, TXNRD2, GGA2, ECH1, RAB11FIP3, ELK1, RFNG, CD1D, AGPAT3, PRKCSH, CHMP6, IDH3G, PRKACA, DPM3, PTGIR, NDUFS8, CSF2RA, STX8, IGF1, CLTCL1, GMPPA, FZD2, DDB2, CHST7, NTHL1, CFLAR, COL6A2, IDH2, PEX16, CTNNBIP1, SEMA3B, PIAS4, KEAP1, SLC8A1, DAPK2, PLAT, NPC1, THBS1, GGT5

Column: pone.0206811.s005.xlsx-Plga-3D-UP-KEGG-Unnamed_2
Caption: Software 3.1 (Santa Clara) using the default settings. Raw data (S1, S2, S3 and **S4**)  Result analysis of all data.(XLSX)  Click here for additional data file
Genes (990): BRAF, NUDT12, RAD50, PPM1A, ITPR2, DYNC1LI2, EGFR, CSTF2T, PCF11, NUP58, EIF3H, NMRK1, HIF1A, PAPOLA, GTF2E1, SEC63, RASA2, ATP2B1, PEX3, MARCKS, EIF2AK2, PON2, AUH, ENTPD4, PSMA2, SLU7, NSD1, PANK3, CDKN2B, TGFB2, GFPT1, NUP133, KYAT3, SEC62, APC, ASAP2, AP4S1, APPL1, IL1R1, PEX2, YWHAZ, SMAD5, DBF4, RFC3, STAG2, NFE2L2, TRNT1, UBE2J1, SOCS4, IDI2, EIF2S1, ARF6, MBTPS2, HNRNPU, GPD2, FCF1, RCHY1, CDC7, CEPT1, NCBP1, HSD17B4, AZI2, OSMR, NRAS, DPYD, NUMB, BCAT1, CCL20, DNM1L, ATP5F1C, EXTL2, SQLE, EPB41L2, KMT5B, EIF2S2, ACADM, SMAD1, POLR2B, GNAQ, PRKG1, SNRPB2, ATP6V1D, CYP1A1, RIGI, GNG2, SEMA3A, PDGFD, SPCS3, STX6, MDN1, HSPA9, WWP1, DTX3L, HNRNPA1, COL5A3, GJA1, CSTF3, PAFAH1B2, NRP1, EFNB2, MDM4, LMAN1, POLG2, DNAJC6, NAE1, PRKACB, TBK1, LSM5, B3GNT5, CDK6, DDX42, PAFAH1B1, NCKAP1, RIPK2, SRSF10, ZFYVE16, SOCS5, XIAP, SRGAP1, ALG5, AKT3, SMAD9, CDKN1B, ABCD3, TAF9, SEC24A, SRP9, SGMS1, UBE2D3, PPAT, IL1RAP, PIGA, UBE2B, PSD3, SYF2, MSH6, GTF2H5, XRN2, NECTIN3, WNT5A, C1D, BHLHE40, JAK1, TNXB, ADAM10, CPOX, CDK7, ACAT1, ITGB1, SGPP1, NGLY1, AP4E1, RAB5A, NAT1, CREB5, LIG4, GART, THOC7, JUN, GNB4, UBE3A, PERP, NMD3, CRLS1, UBR5, FOXO3, KLHL9, VEGFA, COL5A2, PTGS2, PCNA, PRPS2, PMAIP1, UBE2E1, SDHD, SF3B1, BPGM, CPSF2, MSMO1, MAN1A1, AMY1B, FGF2, ERCC6, MAP3K5, RUNX1T1, RAP1B, CDC5L, INPP4B, ANAPC4, SH3GLB1, IDS, RPS6KA5, MAPK9, RABEP1, SAT1, CUL3, SYNJ2, SEMA5A, COX11, BHLHE41, EIF5, PDE8A, PAPOLG, ERCC4, SMN2, AADAT, FBXW7, PTS, PIGM, FLT1, CDC26, DYNC2H1, SUV39H2, YOD1, CWC15, XPOT, PPP2R3C, TRAF5, CDC40, TLR4, DBT, COL3A1, ARHGAP5, EEA1, ITCH, PLCB1, SLK, KAT2B, TAB3, NNT, NTN4, PABPC1L, ATG3, DNAJA1, POLR2K, BCAS2, UBE2N, GNG12, DDX3X, STAG1, RAB3B, BMPR1A, HSD17B12, LAMB1, PIGN, GCLC, E2F3, VPS45, PSMD12, CYCS, SLC4A4, SNRPD1, UBQLN2, AP1S2, GALNT1, BDNF, OXCT1, SEPHS1, ELK4, BIRC2, CAB39, IFNGR1, RRAS2, PIK3R1, RAD21, EDEM3, WDR3, SRSF4, CALM3, MYO10, TIAM2, PSMD14, IFNE, WDR75, CTBP2, XPO1, U2SURP, CREB1, SAR1B, TRPC1, PRDM4, MPHOSPH10, FZD1, PRL, NAA38, SYNJ1, BMP6, CNOT6, CALD1, RAN, CREB3L2, PLAA, PPP1R12A, PPA2, PIGW, DUSP6, PNN, PTPN11, EPS15, PRKCH, NF1, UBE2W, WASF3, EIF3J, MAP3K2, LSM1, PDK1, ADPRM, CDO1, PRKDC, HSPA4L, ERO1B, UTP18, ITGA4, PPP2R5C, CLN5, SMG1, NFATC2, PSMD6, MAN2A1, MMUT, DHX36, DOCK1, DDX20, P4HA1, RAB31, GCLM, EIF2AK3, MAP2K4, MAP3K20, GBE1, PDE4D, MEF2C, UPF3B, IRAK3, CHMP5, ERBIN, FAR1, PSMA4, TAOK3, SEC61G, SRP19, FRS2, ITGAV, LPAR1, TRIM37, HNRNPC, PPA1, CASP7, MTAP, LDHB, CHSY1, SMAD2, APIP, BUB3, GNAS, PDE4C, MAT2B, ATG5, HEATR1, TJP2, EIF4E, AGPS, ACSS3, PTK2, CRK, TCERG1, STATH, SPP1, MAPK1, PGM2, GSK3B, USP8, HERC4, BDH2, STAM2, CRNKL1, RBL2, FARSB, MAML2, PSMA3, MRE11, SUCLA2, UBQLN1, SIKE1, PRKCI, ATP6V0A2, XRN1, FANCL, ATF6, JAK2, NOP58, SH2B3, SNRPA1, RDH8, ERCC5, SF3B6, DDX46, ACVR2A, DNAJC10, SERPINB6, CHEK1, SCARB2, PRPF40A, EDNRB, ARHGEF6, ORC3, SRSF8, NDUFA5, C1GALT1C1, RBM8A, STK4, NLK, WASL, PRPF18, HPRT1, BET1, TAF4, MITF, UPF2, HMGCS1, GTF2B, TGDS, GNA13, HMMR, TNC, PPP2R5E, MID1, GAB1, CFLAR, SOAT1, NUP153, NCK1, NDUFS8, CPSF6, MAP3K1, TFAM, CAV2, ARHGEF12, ATP6V1G1, MAN1A2, IPMK, SEMA6D, ARHGEF26, FER, RICTOR, MYL12B, PDE7A, PI4K2B, HSPH1, ADO, SRSF6, RIOK2, LIPT1, RAD23B, TNFSF15, PEX13, ENPP1, IL13RA1, MAPK8, MTHFD2L, TAF2, FAS, GGPS1, IFNAR1, ID4, ZMAT3, PIKFYVE, ITGA2, CNOT7, IDH3A, PIK3C3, PLRG1, HSP90AA1, AQR, PNLIPRP3, PPM1D, ZCCHC7, STX7, STAT1, AP3B1, CSAD, BMPR1B, NARS1, WDR36, PPARA, PSMD1, KCNMA1, REST, SGMS2, SELENOI, UGGT2, INHBA, FUT4, TGS1, BMPR2, CFL2, TJP1, PDCD6IP, SEC23A, CAB39L, UBE2K, IARS2, EDEM1, DDX6, ABL2, STON1-GTF2A1L, UTP14C, UQCRC2, PLA2G4A, ATM, RFC1, UBE2G1, UAP1, CCNE2, CSGALNACT2, TSLP, OCLN, SEPSECS, EIF4G2, SOS1, PDE3B, DCK, ENAH, CD44, RIOK1, UBA2, MAP3K7, VAV3, GALNT12, PRICKLE2, CDC14B, TRAM1, INPP4A, WDR43, HIBCH, SNAP25, DDIT3, ASAP1, PAICS, EXOSC9, MPDZ, GRIA3, DCLRE1C, NAMPT, ITPR1, GSPT1, MME, SDHA, EDNRA, ITGB8, STK3, GTPBP4, SRP72, AP3M1, SAP18, CUL4B, CDC27, KYNU, AGPAT4, C1GALT1, AGL, BMS1, OAT, LIFR, GLS, APAF1, UGCG, MAGI3, CCNG2, PRPF38B, RAB11FIP2, SEL1L, PPP1CC, SETDB2, PDSS1, MDM2, NT5E, STON1, MGAT2, TFRC, STX17, MSH3, DHX15, GPAM, GK, CST2, BMAL1, DNAJC3, SRSF3, DYNC1LI1, HBS1L, AFDN, RRM2B, ACSL3, ACP1, GALNT7, ME1, TRAF6, DCP2, SETD2, ATXN3, DLG1, EIF2S3, GTF2H1, HNRNPA3, EXT1, TNFSF13B, MSI2, EP300, SPIRE1, GNPTAB, CHUK, EGLN1, CTSO, CASK, RANBP2, EPRS1, LRP6, PPP2CA, LCLAT1, PAIP1, SSR3, POLR3F, RPS6KA3, NUDT21, SNRPE, LARS1, BDKRB1, PHAX, RALA, PLA2R1, SEC23B, LPGAT1, UBE4A, ALG9, PDE1A, ERLEC1, FOXO1, CSGALNACT1, CLTC, TAF13, GTF2A2, RBMXL1, CASP3, TUSC3, NCBP2, SMC3, ALG10B, PIK3CA, DPM1, KLHL13, RAPGEF2, GEMIN2, VTI1B, LPCAT2, MSH2, CD2AP, MET, IFT57, CNOT6L, NXT2, PANK2, KITLG, RNMT, TAF9B, ALG13, CRY1, RPE, CLOCK, PDHX, AFG2A, PRKAA1, SPTLC2, TBL1XR1, POMP, PRPF38A, TRA2B, RAP1A, DARS1, FBXL3, ROBO1, NDUFB3, SEMA3C, VTA1, UBA6, SCP2, KDSR, CHPT1, FBXO5, GTF2H2, SIN3A, SMAD4, EPB41L3, SSX2IP, TAF1, PLOD2, SHC4, FZD6, UPF3A, TARS3, CACYBP, CYP2R1, LAMTOR3, DYNC1I2, FPGT, RASA1, PNPT1, CCNG1, ABI2, B3GNT2, SESN3, DHFR, PSMA5, UTP15, LYPLA1, HSPD1, CUL4A, TAF5, RCOR1, NUP54, NANP, THOC1, TAOK1, CHMP2B, HMGCR, DAAM1, TARS1, LAMP2, FUT8, PLA2G12A, CARD8, SLC12A2, PRKAB2, NUP50, CDC23, KRAS, CBL, GNPDA2, DCN, PDE7B, CDK1, SPTLC1, GNG10, TBPL1, MALT1, DCTN6, FMN2, TPR, VPS36, PIAS1, CST1, PPP2R2A, SETD7, RBM17, PEX1, SOS2, HERC1, PPM1B, PAK2, RDX, HDAC2, CUL1, ATP5MG, TNFRSF10D, RUNX1, ATP6V1C1, GTF2A1, GOSR1, THOC2, MKNK1, PDGFRA, DLD, SNAI2, ATR, CNOT2, VAMP7, UBE2Q2, RARS1, SFRP4, COL1A2, CAV1, IL11, SEC24B, MAP3K13, B3GALNT1, CMPK1, PAN3, CACNA2D1, PIGK, ANAPC13, SENP2, ADSS2, EIF3F, SUCLG2, UGP2, DIAPH2, TNFSF11, DLAT, ATG12, PSME4, STX16, PPP2R1B, HSP90B1, TRIP12, YES1, RNGTT, PARVA, RAB27B, VPS4B, CCDC6, U2AF1, FN1, CBLB, RAB22A, NDUFS4, EIF3A, IDE, MINPP1, SNAP23, GTF2H3, NEDD4, RBPJ, CCNH, NUP107, PGF, ARFGAP3, XRCC5, LIPG, ROCK2, PSMC2, PGM3, ACSL4, CD47, ETNK1, DGKE, ETF1, IMPA1, ORC5, TGFBR1, SUMO1, STT3B, ATF2, SH3KBP1, CXCL8, PPID, SRSF7, CAMK2D, ASH1L, PIK3CB, PPP3R1, PSMA1, MFSD8, CUL2, DIS3, ULK2, AP1G1, KIDINS220, PGAP1, EREG, CIRSR, VAMP4, IL6ST, ERO1A, DERL2, XPA, SEH1L, PIAS2, ARG2, UBA3, PIK3R4, DYNC2LI1, IQGAP1, MNAT1, EPHA4, TXNRD1, SMURF2, PANK1, PHKB, EIF5B, RPP40, ATP1B1, CD164, MTREX, DDX5, GRK3, WASF1, CUL5, NFAT5, HGF, NUP98, REV3L, NUDT5, ACADSB, MTR, BIRC3, ASAH1, GHR, BCL10, PPP3CA, AGA, GNAI1, ACER3, RBM25, NDUFS1, UGDH, UBE2H, CNOT1, SSR1, GALNT5, NSD3, TANK, BIRC6, CYLD, VPS37A, PIGX, ACAP2, UBE2D1, B4GALT6, SLC33A1, CMAS, ELOC, ORC2, ROCK1, SKIC3, ATP6V1A, SDC2, ITGA1, HBEGF, ATG4C, EIF3E, VAPA, RORA, COX7B, ATP5PB, STRAP, PRKAR1A, LEPR, PPP1CB, RHOQ, SUGT1, IRS1, IL1B, PSMC6, BAG2, SEC24D, ALDH1L2, MAP4K4, EIF4G3, GNAI3, TNFAIP3, AMD1, MAP4K3, NUP35, RAB11A, ADAM17, PPP2R5A, RFK, TRA2A, SRP54, SRSF1, DCTN4, ENTPD5, GLCE, GNPNAT1, SNW1, FGF7, MAD2L1, ORC4, CANX, RB1, TAB2, SPRED1, PIK3C2A, PALS1, PSMB7, PPP2R3A, ERCC8, IDH1, RPS6KB1, CTSC, IDI1, GNL2, NME7, CSNK1A1, PTEN, LAMA4, ANAPC5, TAF5L, FDFT1
